Paper: PMC5010785
Gene lists read by software from the paper's tables and supplementary files (Rummagene). Names were converted to human gene symbols, whatever the organism studied; row order is not kept.

Column: v1.xml-Table_2-Gene
Genes (25): ACVR1B APC ARID1A ARID1B ATM AXIN1 BRAF BRCA1 BRCA2 CCND1 CDK4 CDKN2A KRAS MYC NOTCH1 NOTCH2 NOTCH3 PALB2 PIK3CA RNF43 SMAD4 SMARCA2 SMARCA4 TGFBR2 TP53
